Paper: PMC7908797
Source: Rummagene, which extracts columns of genes from supplementary tables. Genes are given as human symbols even where the study used another organism, and not in the table's order.

Column: 12885_2021_7931_MOESM1_ESM.tsv--A
Caption: variants combined per gene within each sample were PIK3CA (38%), followed by ERBB2 (23%), ESR**1**  Additional file 1. A tab-separated values (Additional file 1.tsv) file showed 36 pairwise comparisons of actionable genes
Genes (8): AKT1, BRCA1, BRCA2, ERBB2, ESR1, MDM2, PIK3CA, PTEN

Column: 12885_2021_7931_MOESM1_ESM.tsv--B
Genes (8): AKT1, BRCA1, BRCA2, ERBB3, ESR1, MDM2, PIK3CA, PTEN
